Paper: PMC5537281
Source: Rummagene, which extracts columns of genes from supplementary tables. Genes are given as human symbols even where the study used another organism, and not in the table's order.

Column: 41598_2017_Article_7346.nxml--GeNorm
Caption: 5 µl SYBR Green Master Mix, 0.5 µl of primer pair solution (10 µM), **3**  qPCR primer set of the 15 reference genesRNA18S5ACTBGAPDHUBCB2MPOLR2AHPRT1YWHAZHMBSGUSBIPO8PGK1RPLP0TFRCRPL13A
Genes (12): ACTB B2M GAPDH GUSB HMBS HPRT1 IPO8 PGK1 POLR2A TFRC UBC YWHAZ

Column: 41598_2017_Article_7346.nxml--NormFinder; 41598_2017_Article_7346.nxml--BestKeeper; 41598_2017_Article_7346.nxml--Final_ranking; 41598_2017_Article_7346.nxml--Symbol
Caption: 5 µl SYBR Green Master Mix, 0.5 µl of primer pair solution (10 µM), **3**  qPCR primer set of the 15 reference genesRNA18S5ACTBGAPDHUBCB2MPOLR2AHPRT1YWHAZHMBSGUSBIPO8PGK1RPLP0TFRCRPL13A
Genes (14): ACTB B2M GAPDH GUSB HMBS HPRT1 IPO8 PGK1 POLR2A RPL13A RPLP0 TFRC UBC YWHAZ
